Gene lists read by software from the paper's tables and supplementary files (Rummagene). Names were converted to human gene symbols, whatever the organism studied; row order is not kept.

Genes (756): DBP, KAT7, CXCR3, IL1RN, GNG11, ICA1L, UBXN7, CD300LB, CIMAP1B, EIF3CL, TEDC1, MET, PLEKHO2, DERL3, CHEK1, TPGS1, PPP1R3D, GMPPB, CHMP5, SPATS2L, OAS2, P2RY12, HJURP, LY6E, DMXL1, CST7, CRAT, CD69, THRB, FAM110A, KCTD21, TMEM170B, BTG1, HELZ2, OVGP1, KDM4C, CCDC71, MYLK, CCNY, ACKR1, DDR2, MXI1, ROS1, ASB2, SLC17A4, ANGPT1, CAMP, FSTL3, IFI44L, FABP4, IRS1, TSC22D3, TNFAIP6, TMEM229B, GZMM, ATP5F1D, KLHL26, HPS6, GLRX, CARD16, IFIT5, LTA, ABHD17A, TMEM161A, TMIGD3, EPPIN, GADD45A, TMEM187, TNFRSF21, TMPRSS9, EXTL3, BDP1, SNAI1, NRP1, SLC52A2, SH3BP5L, TMEM252, CEBPA, IFIT3, RIOK3, PLAAT2, SH3BGRL2, PDK2, DISP1, NEMF, ARG1, MAP1B, HSPBP1, PDZK1IP1, MYBL2, DGCR6L, ETS2, PHYH, DOK2, PRADC1, HBQ1, SMIM1, CHML, MIIP, SOS2, ZNF524, ZNF771, RBM27, LAG3, F8A2, DRAP1, PRR5, NTRK1, FIS1, NKG7, RFX3, RNF11, KLF9, S1PR4, PLCL1, SLC25A36, TASL, IRF9, ENDOD1, COA3, ACP5, LRP5, TECR, EXOSC4, TRIB1, SAMD14, FCGR1A, MMD, CDC14A, RECQL4, TMEM160, EGFR, C1QL3, SESN1, MED19, NRSN2, SLC33A2, CD7, TRAK2, ROMO1, ALG3, MUC16, SGPL1, NRIP1, GMNN, SH3D19, SPOCK1, PSMB9, FUT7, ZNHIT2, FRAT2, TOR4A, GPR84, HSD17B6, FBXO6, KCNJ2, SMIM24, SRSF5, PALLD, ACADS, SAC3D1, STAR, DUSP1, PPBP, TNFRSF17, JUP, SLC6A8, B3GLCT, OPHN1, HDHD3, FARSA, UNC93B1, ZNF233, TMPRSS12, FOXP1, CHST8, ERBB3, SLC38A5, MRPL27, PAX8, PPP1R35, AFF3, PALM, FKBP8, TIPARP, WDR43, MZT2A, KLF4, TSPYL5, PXMP4, THBS1, OXER1, ACTL10, NDUFB7, F2R, TBKBP1, PGCKA1, MAN1A2, RTP4, SH2D2A, DNM3, NAGK, PDE7B, S100P, BEND2, PDK4, NFKBIZ, PABPC3, YPEL5, SERPING1, RALGPS2, DIMT1, NPIPA5, HBA1, ZNF547, TMEM63B, SH3RF1, TTBK2, BLVRB, PIGC, ZNF324, BIRC5, LIAT1, IKZF2, PLK2, VMA21, LRWD1, CD274, PINLYP, U2AF1, MYO7B, MCRIP1, EXOSC3, SOX4, STAP1, CISD3, ABHD17B, CALD1, RRP9, ST6GALNAC4, VEPH1, MTM1, TYMP, POGK, CNNM2, CECR2, MCAM, BATF, TOB1, PDE5A, SNPH, IGF2, ZNF281, CDK2AP2, NUDT1, TMEM267, MRPL34, PML, ESPN, NOSIP, PTH2R, CCDC85C, STRN, TIPE2, TMEM250, NFE2, DDX60, RASGEF1B, SC5D, RET, CISH, WEE1, VPS54, FST, CXCL5, NFKBIA, DTYMK, N4BP2, TONSL, GCAT, FFAR4, NCKAP5L, SIGLEC1, PLEKHG1, MRPL23, SSC5D, NDUFA3, PTGS2, DYNLL1, CDH2, MXD3, IFI6, TDRD7, USP12, DMTN, CALHM6, RPL39L, B4GALT2, HAPLN3, R3HDM1, HBB, IFI44, RGS14, PTTG2, ZNF213, SLC16A3, PRDX5, DNPH1, CPD, KLHDC7B, SCOC, FBXL18, CRIM1, IRS2, E2F8, CTU1, RASD1, CCR10, CDK5R1, PKIA, DLGAP5, FCER1A, KLF1, RLF, CCDC175, ALMS1, MAD2L1BP, RETREG1, KRR1, POMC, PRCD, CXCL11, CLTRN, CDT1, TFPT, AGFG1, STK17B, DDIT4, SLC25A39, PTGER4, SARDH, CCDC121, CCR2, FSD2, LFNG, PTGER3, EPSTI1, SLC19A2, ABI3, OASL, AGRN, PAQR6, ARHGAP32, MGAT4A, ARID5B, SLF1, TFRC, TENM1, DUSP2, LGALS9, FFAR2, FIZ1, SOX6, CNOT6L, OTOP1, RGS3, BATF2, ARMC3, CXCL8, GGT5, EXOC3L1, ALK, ALDH16A1, TP53INP2, BCLAF1, AHSP, LGALS3BP, NAV2, SIRAL2, CRIP1, DEGS2, AJM1, RHBDD3, CHL1, FOXM1, DEPDC1B, MOAP1, NDOR1, SPATC1, TK1, KLF11, MX1, KLHDC8B, MRPL41, LEPR, ZWINT, PWP2, ANO6, MLH3, TAP1, TNFSF14, DRC8, SERTAD2, NFIX, AURKB, CARD6, NDUFS7, MTLN, CEACAM3, HBD, FGFR4, GRID2IP, CFAP161, TRAPPC3L, NOTCH3, HOXB2, MAPK12, EXOSC5, HBG2, NRN1, ECSIT, SCO2, BOP1, RIPK2, SFMBT1, FBXO32, INKA1, ARHGAP23, NUBP2, CLIC3, TOP1MT, PRDM5, AIM2, SAP30, SHARPIN, RHOB, GADD45GIP1, IFIT2, PFKFB2, HACL2, CASK, NT5C3A, NPRL3, PAK4, PLA2G2D, CCDC59, SDHAF1, GNB1L, CRLS1, OXTR, PPP1R3G, ISG15, SLC15A2, ZMAT3, SCAI, SMIM33, ENDOG, ZBP1, ERLIN1, IFITM3, RASSF7, NBPF19, CCR1, CYP2R1, ARHGEF10, SHFL, ZSWIM4, BUB1, RNF144B, MSC, SDF2L1, PHF24, SLC34A2, NTHL1, ST3GAL6, BAK1, HSPA1B, MON1A, PCSK1N, KRT72, ANTKMT, PLS1, FAM174C, PF4V1, ZNF14, KIR2DL3, ZNHIT6, CLDN23, DPM3, MAIP1, RNF181, JCHAIN, DDX50, OR2AG2, ZNF853, HES4, SCN3A, TEKTIP1, YIF1A, CENPM, CLIC5, MBNL3, GNAQ, PEG10, GPR25, TDRP, CDK2AP1, IFI35, IFI27, GGTA1, CDC34, AARS2, PELI1, ACTG2, DYNC2LI1, TNFAIP3, RCAN3, CFAP97, ITGA6, FITM1, SNAI3, SLC30A9, SPSB1, RAB3IL1, MAP3K11, ANK2, RILP, VIPR2, PLEKHG5, ALDH2, PRICKLE3, F13A1, ZNF2, CALHM2, EBF1, LILRB5, ARHGAP11B, EIF2AK2, LIPJ, LYL1, PTMS, FAM204A, KLC3, DSEL, BORCS6, TCEAL4, TXNDC16, CYP11A1, GARIN5A, CCNB1, MRPS12, TMEM140, TMEM60, FAM110B, PYM1, MZB1, SOWAHD, RGS1, MYEOV, IRF7, FOXO1, KIFC1, TXNIP, DOK1, PHACTR1, DCXR, CCDC61, CXCR4, GPKOW, PHOSPHO1, C11orf68, HRK, CEP19, ZFAND5, H2AX, FBXL15, KLF10, PDE4D, OTOF, XAF1, ETV5, GABPB1, IRF3, NUDT18, LEPROT, PRDM1, B3GNT8, DHRS9, TMEM204, PDGFRB, RNF31, ZNF595, UBE2S, UBE2L6, ANKHD1-EIF4EBP3, PIGQ, RNF139, DOHH, MPLKIP, WDR24, HSPA6, TJP2, CEBPE, ZNF639, FAM43A, BST2, DDX10, GBP1, TMC4, TRIM69, TOP2A, TMEM102, INSR, DHX58, SLC9A7, NDUFV2, PTPRK, PEAK1, CDC20, CEP15, PCOLCE, BBLN, CHCHD6, CCDC85B, FNIP2, NPAS2, RSAD2, ICAM2, IRAK3, TNFSF10, FZD2, EGF, ARFRP1, MMGT1, PPL, IFITM1, RCAN1, FOSB, FAM50B, CCNF, TIMM17B, FAM20B, ZNF835, LMTK1, BACH2, ARL11, TRADD, FBLN2, TRIM21, SRM, FAM13B, HGH1, COMTD1, MED16, ERMN, TIMD4, PKMYT1, SF3A2, IGSF8, AIP, EPHB2, MPG, CYBA, CASP5, HCN2, ASAP2, GSDMD, DUSP7, NOG, DYNC2I1, SHISA5, CHPF, MOB4, OAS3, TLE1, CDK4, ZNF678, RRM2, PARP10, SLC25A46, CDC42EP2, PRR12, CCDC66, PCDH9, BTG3, ALOX15, HSPG2, RNASEH2C, MYRIP, POLL, CPTP, C4BPA, HERC5, VIL1, NAA38, ACY3, ZBTB10, KCNN4, C1orf35, NLRX1, FAM177B, ABLIM2, HAGH, POLR3G, FBXO33, PWWP2B, SDSL, FMN1, R3HDM4, KLHL15, BHLHA15, CD248, SELENOH, NR4A2, FBXW9, RAVER1, LYNX1, SHTN1, CD83, RNF115, ALDH1A1, CCR5, SAMD11, FLT1, TNFSF13B, LBHD1, RPP25L, VWCE, SF3B5, OAS1, TBL3, TCAF2, FFAR1, SKOR1, KATNAL1, HERC6, SMPDL3A, RUNDC3B, SAV1, SACK1G, ID3, NT5C, MAP1S, FGF17, GALK1, ETV7, NPDC1, SIT1, AHR, SLC25A33, CMPK2, RCC1L, CMTM1, DNAJB1, RNF125, CNKSR1
Column: Table2.XLSX-DEG_ASD-Supplementary_Table_2_The_DEGs_of_the_metal_ASD_device_post-treatment_vs_pre-therapy
Caption: Click here for additional data file

Genes (84): KRT72, TSC22D3, NUDT1, ZBTB10, ST3GAL6, FAM50B, CMTM1, KLF10, TXNIP, CD274, RASD1, PTMS, PLEKHG5, BTG1, IRF9, SOWAHD, FBXO32, PEG10, KLF9, LYNX1, CEBPE, SAP30, DSEL, ERLIN1, SH3D19, CIMAP1B, ATP5F1D, CXCL5, CNKSR1, CEP19, ID3, NFKBIA, HBB, ZFAND5, AHSP, HSPA6, RGS1, HOXB2, HBD, HBG2, WEE1, CDC34, PDZK1IP1, RNF144B, TNFRSF21, CEBPA, PPP1R3D, TNFSF14, RIPK2, GPR25, NOG, PDK4, SLF1, BLVRB, TONSL, IRS2, TOB1, TEKTIP1, SRM, ECSIT, SF3B5, FIS1, TEDC1, POLL, CDK5R1, CISH, HBA1, DDIT4, TMIGD3, MXD3, SLC25A39, SDSL, SMIM24, ACP5, ALDH1A1, XAF1, CXCR4, GNG11, ETS2, LGALS3BP, TLE1, NAA38, CD69, ACKR1
Column: Table4.XLSX-overlap_DEG_between_ASD_and_VSD-Supplementary_Table_4_The_overlap_DEGs_between_the_metal_and_the_poly-L-lactic_acid_ASD_device_post-treatment
Caption: Click here for additional data file

Genes (12): TOB1, DDIT4, LY6E, IRS2, CXCR4, CDK5R1, RGS1, TXNIP, BTG1, ID3, ERBB3, PEG10
Column: Table1.XLSX-Sheet1-Supplementary_Table_1_The_sequences_of_specific_primers_used_for_qRT-PCR
Caption: Click here for additional data file

Genes (921): NAXE, BRI3, NPIPB15, ENOSF1, AKAP12, KLHDC1, LAT, SLC26A1, GIPR, GLYATL2, CHD5, COX8A, PPDPF, ZNF662, PKD1, RPSA2, HBA1, CAPN10, NXPH4, CXCL16, HLA-DQB2, RGS10, UBB, TNS1, HMGB3, MT-ND3, CCDC6, ENPP7, GRINA, IL1R2, MMP24OS, MGMT, NINJ2, POLL, NMUR1, APH1A, NLRP3, TMPRSS3, CUZD1, WNT10B, ELAPOR1, HLA-DMA, NHERF4, SRM, FRG1, LRRN2, EPHA2, CYB5R5, TSACC, POLN, FAM20A, CSF1, ZNF70, MST1R, MYL4, IL5RA, CD274, ELOB, MT2A, PNOC, LGI4, ESRP2, HERPUD1, CEBPD, ITLN1, SLC25A29, COL13A1, KIFC2, VEGFB, AGAP9, ARHGAP33, DUSP5, ZNF613, NACA2, ACYP1, OTX1, INHBB, NOG, MT-ND4, GIMAP7, GTSF1, GK5, ATP5MC2, JPH3, EFHD1, EXTL2, CPNE5, BATF3, PPP1R14A, BTN2A1, ETHE1, SCUBE3, PDZK1IP1, MAPKBP1, GNG11, CASZ1, POTEE, SFRP5, SGSM3, CXCR4, PKIG, LAX1, MIMS2, HLA-DRA, TOB1, VAMP1, RPS29, RPS26, PGGHG, MT-CO3, ZNF436, RPS13, GPI, ZNF528, YJEFN3, ABCA2, SLC2A14, NUDT1, MRPL54, RUSC2, SLC26A6, GOLGA8B, CLHC1, ALB, GSTP1, LY6G6F, PPP1R14B, KRT72, COX7A2, SMDT1, TNFAIP2, TEKTIP1, ANO9, ZNF30, HIGD2A, SUMO4, TBCCD1, DNASE1L2, DMKN, ATP5F1D, SLC17A9, RPS9, LYNX1, SH3D19, C1orf162, RTN4R, UBALD2, PLEKHG5, CD37, ABHD3, SETD6, GNG8, TMEM179B, OLIG1, ZNF117, FOXC1, DNASE1, KLF10, ATRAID, ZNF555, SNUPN, LY6G5B, LYG1, PHC2, UBAP1L, ITPR3, RAB4B, RPLP0, CLTCL1, SLC34A3, KMT5C, RCN3, SLX4, SEC61G, LZTR1, ZNF154, ARSJ, GPM6A, CD200R1, ZC3H10, DCHS1, MYO15B, RPL18, NRM, SULT2B1, RUFY2, STEAP4, CARD14, TTC14, ALYREF, MFSD8, KRTCAP2, TRAPPC14, OSBP2, TAF1C, ZSCAN22, GDPD3, DGKK, JMJD7-PLA2G4B, NABP1, GRIN3B, EME2, STAB1, RPS5, YBEY, ADAMTS10, GPR68, TMEM176B, E4F1, FASLG, CHRM4, MROH6, TEPSIN, PHLDA3, TXNIP, GSTM2, TNFRSF25, PMVK, PTMS, COL6A2, SLIRP, ECSIT, DDIT4, USP9Y, TLR6, SELENBP1, TOMM22, AP2S1, FCHO2, CEBPA, ASIC3, CEP72, ZBTB42, UHRF1, PEX10, CIMAP1B, OLFM2, FBL, BBOF1, ACP5, CD79A, RNF144B, LIMS2, TIA1, PABPC1L, GSDMB, RAB23, NPIPA1, TTC24, OLIG2, ADCY7, CIP2A, NDUFB11, TLE1, ANKRD35, SLCO4C1, COPRS, ZNF696, SLC7A5, COL4A2, CORO6, PDK4, SNCA, HNRNPA1L3, KLK1, ZBTB16, IFITM2, PDLIM1, ZFP36L1, SHOC1, PCBP2, CXCL5, ANO8, SIL1, KLHL17, LSM2, FAM151B, ZNF449, TBC1D3L, NUTM2G, TMIGD3, PXDN, KLF9, GIMAP5, RPL9, CSAD, KRTCAP3, EFNA1, CALML6, KLHDC7A, NEURL4, VIM, WNT1, BCAS1, MED26, CAV2, CFAP46, SNX17, SDR39U1, RPL8, TSPAN33, TNFSF8, PLEKHN1, ANKRD36C, ARVCF, SOWAHD, PCSK6, RFPL4A, KEL, TUBG1, NEGR1, RPS14, CDK5RAP3, MXD1, MAPK8IP3, PTCH1, KLRC1, S100A10, FIBP, RSRP1, DNAAF8, KCNT1, IL7, TCN2, SAMSN1, ACVRL1, FXYD5, RAC3, CLEC10A, APOO, AQP1, UNKL, LUC7L, PCGF3, APBB3, FCRLA, DIP2A, TSC22D3, BRICD5, MICU3, AIRIM, FIS1, AOC3, ZNF276, CFL1, NAA38, S100A11, PRDM10, CPA3, RGS13, ROBO1, PPP1R27, DEPP1, ZFP3, TTC22, C1QA, MSANTD2, NBDY, TMSB10, TRAPPC1, CMTM1, ZNF397, HSPA6, ZNF780A, HDC, MGAM2, CCR3, SMIM24, TRPC3, ATOH8, TERT, NOTCH1, PRDM15, PMEL, FCER2, RPLP1, CST3, LIM2, NPHP4, GET3, FAT2, ZNF594, EPN2, SMAP2, CLCC1, AVPI1, SHROOM1, BSG, CCDC142, FPR3, CEBPE, GMDS, ABHD14B, LAIR2, RPS15A, RAPSN, CWC27, LLGL2, PLXNA3, CLDN9, SAXO2, DNAH1, FOLR3, KLRK1, NCR3, ZC4H2, RHBDL1, RASGEF1A, KIFBP, BNIP1, CYP2D7, IGSF23, D2HGDH, PAM16, MXD3, RAB33A, CPAMD8, ECHS1, GOLGA8A, DACT3, MYBL1, STRADB, TSPAN32, MAMDC4, RALGDS, CD74, ZNF785, TMEM176A, CYP4F12, MT-CO2, ZNF540, ENO1, TRIM17, ACKR1, ANKDD1A, VENTX, CISH, PPP1R3E, ICOS, BCAP31, LSM11, ZSCAN26, GPR61, NUP43, EPHB4, TRAPPC6B, PRR33, FTL, ABHD17C, VAMP2, RILPL2, F8A1, PCP2, PJVK, ALKBH6, AKAP17A, ERGIC3, TRMU, UPK3A, KLHL25, TCAP, RPSA, BTG2, FADD, NBPF9, STMP1, NUDT15, LGALS1, ADHFE1, FBXO7, TEDC1, TNFRSF13C, BCL2L1, ERCC1, H1-2, ALOX5AP, ZNF234, ICAM5, TUBG2, RPS16, CCL4L2, HLA-DOA, KDM5D, RPL18A, ENHO, CITED4, MDH2, NDUFA11, SLFN12, ID3, S1PR3, TSPAN5, RPS28, USP51, CFAP44, CDK10, BAG1, SSH3, RHEX, GPC2, TMEM150B, UBL7, TWIST2, GDF7, FLVCR2, RRAS, NPIPB11, GPX1, CLDND2, CIB1, NLRP1, CLK4, COL6A1, CDKN1A, ZFAND5, SPIB, IL2RG, PLPP3, TMC5, HEMK2, SERF2, DPM2, MZT2B, CNTNAP3, ST7, DIRAS1, IFFO1, SFI1, ODC1, CEND1, RNFT1, TUFM, CYP2D6, MGST2, ZFY, TMPRSS6, HOXB3, OR10G2, BOK, NFKBIA, EIF3K, ALDH1A1, WSB1, SNX32, SLC25A5, RPS11, HSF4, H4C9, SLC9A3, AFG2B, XAF1, PPP2R3B, UROD, ZNF385A, TRIM52, SESN2, CSRNP2, RPLP2, CSNK2B, RNASE2, ARID3A, TMOD2, ERLIN1, PYROXD2, RIPK2, HLA-DRB5, SUGP2, MMP23B, SSR2, CTSE, NHP2, REELD1, CD1C, SMPD3, EGLN2, CSTA, PYCARD, VAMP5, S100A4, MAP3K8, ADCY4, CCDC78, PAGE2B, BLK, MST1, JRKL, ST3GAL6, WDR5B, RACK1, FAXDC2, P2RY2, CCDC170, RIMBP3, SEC31B, RPL39, CLK1, EIF6, ZNF718, TRIM10, PTRHD1, FLT3LG, PRDX2, PGBD2, RPL10, CREBZF, DPCD, ATP6V0D1, KIF19, SPEG, SNRNP70, COL7A1, RAB44, EPB42, SIK1, H1-4, WEE1, NPC2, PER1, RPL28, C11orf21, LYPD2, SOBP, BTG1, IRF9, EIF3F, BLVRB, ZBTB3, PLEKHG4, AOC2, TESC, ANKRD34B, SLF1, MXRA8, TGM2, NUAK2, CNKSR1, MMEL1, AHCY, GYPC, SYCE1L, GALNT4, CEP19, PMS1, MRC2, LSMEM1, FBXO32, HBG2, SYNPO, PPFIA4, MT-ATP6, TTC13, TIMP1, ADISSP, RHPN1, CUTA, VIT, ATG16L2, SCLY, GPR25, SLC1A3, ZNF692, IL11RA, MLYCD, TNFRSF13B, GPER1, CHCHD10, TNFRSF21, ABCA7, PEG10, SHC2, RGS1, ABCC2, LENG8, CAPRIN2, ZKSCAN7, UTY, ITIH3, CR1L, VPREB3, CAPG, SEMA6C, HLA-DOB, MID1IP1, UXT, SMIM10L2A, PTGES, KCND1, ZNF230, MYO19, PARP2, AGAP5, KCNAB3, TMEM272, MSRA, SAP30, CDC34, STAG3, POLR2H, TGDS, HLA-DQA2, DYNLRB1, ODAD4, TNNT3, HOXB2, PTP4A1, FLT3, HFE, POLI, SLC4A10, CFAP184, AVIL, SSR4, TONSL, GPX3, HLA-DQB1, TMTC3, LGALS3, MC1R, TMEM158, KLHL23, OR52K1, PSEN2, AEN, IRF6, CD69, FIRRM, CACNA1H, RPL38, NPM3, SRPK3, ARL4A, MT-ND2, PLP2, ARK2C, NAV3, PPP1R3D, PSMF1, NRBP2, SLC37A3, KDELR1, HBD, C15orf62, GPR34, EFNB2, SYDE2, MIB2, RAB34, DEXI, PRR13, ELANE, URM1, RHBDD2, ATP2C2, CYP4F22, AGAP6, POU2AF1, PNMA8A, MRPL11, POLE, HLA-DPB1, PPP1R37, LILRA4, GRAP, L3HYPDH, AHSP, IFT56, FAM193B, RASD1, ZBTB34, CD79B, ZNF710, GATA2, TPI1, OGT, TSPOAP1, WDR83OS, HLA-DRB1, CHTF18, ACTA2, LIME1, GNA15, HMBS, FBF1, ETS2, PTOV1, DSEL, SH3BGRL3, IRS2, HBA2, HDAC10, SEMA4G, FBXL13, ZNF816, HEATR9, RPL36, LGALS3BP, MEGF6, TNFSF14, ELMOD3, EMP3, GPSM1, TUBE1, ELMO3, UCP2, GRB10, ENGASE, SHMT2, PFDN4, RAD52, PCED1A, ENO3, CLEC4E, PLXDC1, EGLN3, DNAAF9, FAM186B, ZBTB10, GSPT1, ZNF83, FCRL6, RPS4X, RPS8, AGRP, JDP2, H4C3, DCTN6, BBS4, RPL35, SPRY1, RPL37A, GOLGA8M, HBB, RPL7A, BABAM2, XRCC3, AMZ1, NHLH1, MYL6, SCNN1D, CHRM5, EMC3, PLD4, SGSM2, PRDX6, CCNL2, SEMA4C, FAM50B, TNFRSF4, HRH4, MYL6B, SS18L1, EIF1AY, GMPR, BBS10, NT5M, MYBPC3, SLC25A39, ZNF354B, CDK5R1, MRNIP, MLLT11, PIK3R6, HLA-DPA1, HBG1, SEC14L3, RNASE6, FAU, SERPINE1, LZTS2, HSD17B10, BTF3, COX6B1, LY86, GLI1, PLEKHF1, SCART1, SF3B5, CCDC77, C17orf67, ARPC4, TTC16, WDR86, POLG2, APAF1, GNAL, MYH7B, VASN, C1orf159, MT-CYB, KRIT1, DDX3Y, DUSP4, ATP8B1, KYAT1, MRPL37, AGAP4, RPL15, CSF2RB, CAPNS1, ADK, ELL2, OAZ1, MFSD6L, SDSL, MMP15, MT-ND1, CRYGN, ATP6V1F, LGR6, ALOX15B, SOCS1, NDUFB9, AGER, NEFH, ILK, ALS2CL, CACNG8, RPS4Y1, SMOC1, ZNF841, PKP2
Column: Table3.XLSX-DEG_VSD-Supplementary_Table_3_The_DEGs_of_the_poly-L-lactic_acid_ASD_device_post-treatment_vs_pre-therapy
Caption: Click here for additional data file

Paper: PMC8692776
